Paper: PMC12520665
Gene lists read by software from the paper's tables and supplementary files (Rummagene). Names were converted to human gene symbols, whatever the organism studied; row order is not kept.

Column: jci-135-199700-s240.pdf-7-Gene_Symbol
Genes (15): GAP43, MPZ, PLP1, CDH19, PAX3, ITGA4, TP53, TWIST1, NGFR, SOX10, HOXB7, NES, TCEAL1, SOX2, SNAI2
